Paper: PMC5771670
Source: Rummagene, which extracts columns of genes from supplementary tables. Genes are given as human symbols even where the study used another organism, and not in the table's order.

Column: elife-29494-fig3-data3.xlsx-Sheet1-GeneSymbol
Caption: Contains a list of expressions across samples for all known RNA binding proteins
Genes (1062): DUS2, SETD1B, H4C8, UTP15, RRP1, MAZ, GTSF1L, C11orf68, RPS21, RPS27A, SRSF6, CSDE1, ENO1, PCBP4, TNRC6C, YWHAZ, PSMC1, SLC16A3, NAA15, RBM8A, MRPS23, CAVIN1, HSPA1B, KNOP1, CDC40, NIP7, NOC3L, PARP12, FASTKD1, TDRD10, RRP7A, TFRC, DDX6, TOE1, USO1, FRG1, RACK1, KIF1C, R3HDM2, NOL8, STRAP, MRPS30, YTHDF3, SRSF8, NME1, LSM14A, HNRNPA1L2, RECQL4, NPM1, NUFIP2, RBMY1B, EIF3C, DARS1, GRB2, A1CF, SRSF11, SCAF8, COL14A1, PRKRA, ZMAT3, SND1, NPM3, UBE2L3, CCDC9, MTPAP, EIF4A3, PURG, HSPE1, TWF2, MTDH, DDX49, PCBP3, PRR3, DDX18, HNRNPA2B1, ELAPOR1, RBM17, PA2G4, HNRNPDL, HTATSF1, SNRNP35, RRP36, RNPS1, SETD1A, DDX5, ARL6IP4, TRMT10C, RBMS3, CPSF6, CISD2, DDX59, RPS24, HNRNPUL1, LARP6, UPF1, LARP1, RPL6, EIF4G2, MOV10, FSCN1, XPO1, RBM19, SNRPF, HNRNPH2, EIF3D, EIF4A2, NCBP2, DZIP3, TRMT1, PUM3, DAZ2, NOC2L, RBM15, SF3A3, CHD2, CCDC137, PLEC, SLC35G6, CELF1, TRIM39, RPL23A, CCAR2, MFAP1, SF3A2, RPL29, DROSHA, LRPPRC, EIF3L, FMR1, MRPL3, CHERP, RPN1, RCC1L, API5, PPIA, RIGI, EXOSC10, CELF6, RBM39, FIP1L1, RBM27, THRAP3, CAPRIN1, DAZAP1, RBM42, CELF3, RRP8, ASS1, DDX41, FTSJ3, SUPT6H, RPL13, GSPT1, CNOT1, HELQ, DHX30, MRPL39, THUMPD1, MAP4, PRRC2B, RSL24D1, ZNF326, DDX19B, FXR2, DIMT1, STXBP1, XRCC6, HNRNPH3, SNRPD1, LIN28B, PAPOLB, ZC3H18, GSPT2, EIF1AX, RPS28, RNF17, DDX10, ZC3H14, NOSIP, TCOF1, AIMP1, NQO1, CNOT7, UTP25, RBM4, PKM, DHX8, RPF2, LARP4, ELAC2, SRRM2, ERAL1, RRP12, ZFP36L1, PIWIL1, GOLGB1, NOL7, UCHL5, YTHDF1, CORO1A, NOP16, SRP68, PURB, DHX9, TDRD1, TDRD5, TRMT10A, WDR75, ERI3, STIP1, HABP4, RPL31, ANKHD1, ZC3H15, DDX28, APOBEC1, S100A16, RPS6, CHLSN, RBMXL3, DNAJC21, HLTF, GNL3L, BICC1, SYNE1, TES, SNRPD3, RBM25, PABPC1L2B, TRMT6, NHP2, PKN2, SRRT, RPS3A, NOP10, RBMY1A1, ZC3H7A, SNRPG, PRPF31, TBL2, TBL3, APEH, POLR3E, ZFR, HSPD1, RPUSD3, SART1, TUT1, HSPA8, HNRNPK, SUMO1, CPEB2, URB1, MEX3A, ZNF622, HELZ, MKI67, PTCD1, G3BP2, PIWIL2, RO60, UTP20, ZYX, GAR1, MRPL37, SERPINH1, ZC3H8, RBM26, ZCCHC17, RRS1, SNRPA, ILF3, MRTO4, AGO3, TMSB4X, PDCD11, DNAJC17, PRRC2C, ADAD1, EIF3G, RBM46, BCCIP, PEG10, PTBP1, RPL28, FKBP3, DNTTIP2, DAZ1, PUM1, SEC63, RTCA, CCT4, DUSP11, GFM1, RBM11, PUS7L, POLR2B, RPGR, POLDIP3, HFM1, APOBEC3C, APOBEC3D, ILF2, SRSF3, RCC2, XRN1, HNRNPL, DDX42, POP1, RPL17, PAPOLA, CELF5, STAU1, SRPK2, NUDT21, RPL13A, EFTUD2, SEC23IP, MKRN1, ATXN1, PTBP2, EIF3H, GPKOW, POLQ, NSUN5, LSM4, OASL, NKRF, MAK16, PNLDC1, EWSR1, REPIN1, ZNF598, TDRD6, CSTB, NANOS3, CASC3, EIF2S2, RBM28, KTN1, RPL4, SNRPN, C1orf35, RPL8, LTA4H, MTCL1, KHDRBS2, PRDX1, RPL5, UBE2I, DHX16, ACIN1, TARBP2, EDF1, DIAPH1, GLRX3, NXF3, DICER1, RBMXL1, ZFC3H1, MRPL45, EEF2, STAU2, AGO2, XRCC5, NOP53, BOLL, FASTKD3, TRA2A, GPATCH8, HNRNPU, RBM5, PABPC1, LYAR, RPS8, MRM1, RAN, RRP1B, DEK, NOLC1, RBMY1D, RPL19, RBM24, HADHB, SRP72, GRN, SBDS, C4BPA, DDX52, RBFOX1, EEF1A1, DND1, DCAF13, TRIM25, MEPCE, RPS2, RBMX, PIWIL3, ERCC3, RSL1D1, FLNA, UPF2, RPL10, SEC61B, HSPA9, IGF2BP1, DDX60, FNDC3B, NAT10, RPS12, PHF5A, MRPL43, CPEB3, SPOUT1, ZC3HAV1, SRSF7, YWHAG, NAA38, UTP23, TDRD7, HUWE1, STRBP, RBM41, HNRNPH1, RIMS1, HMGB1, ABCF1, TARDBP, MEX3C, CCDC47, METTL16, RPL10A, FUS, RTF1, HNRNPA0, IGF2BP3, RBM47, DHX15, CPNE3, LARP1B, LSM10, TUT7, RPL22, SNU13, DAZ3, LAS1L, ANXA2, YARS1, ESRP1, TRIM56, TPR, DDX53, PPIG, RBM23, DDX56, ENOX1, BOP1, KHDRBS1, SRBD1, STK31, TOP1, PPRC1, KRT18, SCG3, SUPV3L1, SNRNP40, APOBEC3A, UTP4, RALY, BCDIN3D, UTP18, KHDRBS3, GPANK1, TRIP6, SERBP1, SREK1, SAMSN1, BLM, RAVER2, FAM32A, PPIB, MRPS5, POLR2G, ZC3H4, MTHFSD, UBFD1, EIF4H, NOL6, IMP3, RBFOX3, EIF4B, ELAVL2, HNRNPAB, H1-2, BST2, ATXN2, R3HDM1, ARCN1, ALDH18A1, SAFB, FSAF1, TEP1, TSLIG3A, MRPS28, RBM45, CHD3, RBM4B, NOVA1, TNS1, SPEN, AARS1, DYNC1H1, HNRNPLL, CWC15, NCBP2L, SYF2, LSM5, SYNCRIP, SF1, ZNF638, MEX3B, TFB1M, EIF5B, DDX21, ZNFX1, RBMY1J, DDX27, LLPH, FASTKD4, RBPMS2, TASOR, DDX3Y, G3BP1, HNRNPC, SPATS2L, RTRAF, PTRH1, SAFB2, SAMD4A, ZC3H7B, IMPDH1, RC3H1, DYNC1LI1, DCP1B, UBAP2L, KRR1, MRPS15, TCERG1, SUB1, MRPS24, YTHDC1, ZRANB2, KHSRP, LSM2, CALR, PEBP1, YWHAE, DHX29, PTCD3, RPL35, PABPC3, SSRP1, RBMS1, ATP5F1A, ABT1, CAST, HNRNPD, RPS9, RIDA, SCAF4, RPL21, ADARB1, MRM3, RPP25, FDPS, RPP21, DSP, WRN, NOP2, FASTK, SNRNP200, PPARGC1B, HNRNPR, NXF1, RBM34, TPD52L2, HNRNPF, CNOT8, DHX33, PCSK9, FASTKD5, NOP14, TRAP1, ATP5F1C, PHF6, PNN, DDX4, HSPB1, LRP1, EIF3B, RBM44, RPL36, EIF2S1, DDX47, MARK2, MSI1, PABPC1L2A, FASTKD2, ISG20L2, LARP7, RPL32, CMSS1, RBM14, MRPL41, BYSL, DDX23, ALYREF, REXO4, APOBEC4, AKAP1, TIAL1, ARHGEF1, RBM33, ZC3H10, SNRPB2, NOA1, EIF3A, SRSF1, RPL15, PRPF38B, TENT4B, HDLBP, CNBP, ASCC1, NANOS1, HEATR1, RPUSD4, BUD13, NIFK, KMT2C, HNRNPM, RTCB, RBM38, TRNAU1AP, SRFBP1, ACTN4, IFI16, RBPMS, EMG1, LARP4B, ELAVL1, LSM6, SSB, TENT5A, MRPL4, MRPS31, SUPT16H, BTF3, CSTF1, SRP14, CPEB4, EBNA1BP2, LIN28A, PSIP1, RNPC3, RBM18, XRN2, DHX58, ZCCHC9, MSI2, HERC5, TNPO1, UHMK1, RBMX2, SNTB2, SRP19, HDGF, NANOS2, SKIC2, RPL18A, HNRNPCL1, ELAVL4, POU5F1, DDX24, RBM10, TDRD9, MAGOH, DNAJC2, DDX19A, TUFM, RECQL5, CRKL, GTSF1, TOP3B, CMTR1, WDR6, CLK3, AGGF1, PABPC1L, SLTM, RBM3, PUS1, TIA1, ADAD2, SRSF9, DHX36, SNRPB, UTP11, SLIRP, RPL7L1, AKAP8, MPHOSPH10, SFSWAP, DGCR8, QKI, SLC4A1AP, SORBS2, DDX3X, NOP58, RPLP0, SURF6, KRI1, PARP1, BCLAF1, APOBEC3B, PATL1, SECISBP2L, DCD, APOBEC2, PWP2, YTHDC2, DDX43, SUPT5H, RPL35A, CLNS1A, MRPS7, TDRD3, PSMD4, U2AF2, GRWD1, AKAP8L, MRPL1, RBMY1E, TSR1, YBX3, SF3B4, SART3, CCDC59, COA6, EIF4G3, TOPAZ1, TDRKH, MRPL32, SON, ALKBH5, ZC3H11A, TPT1, ZCCHC8, AATF, GPATCH3, RPP30, IGF2BP2, TEFM, ZGPAT, SNRPD2, DAZL, ADARB2, CSTF2, PCBP2, GANAB, CELF2, RBMXL2, PUS7, CIRBP, SUGP1, TRMT2A, EIF4A1, DDX25, ENOX2, WDR36, PUF60, PTCD2, NOL11, AICDA, SRP54, SRSF10, IMMT, PPHLN1, SRSF2, NONO, PRPF6, XPO5, PABPC5, CCDC124, AHNAK, HSP90AA1, GTF2F1, NOB1, WDR43, SNIP1, SF3A1, C1orf52, ISY1, TRA2B, RC3H2, SNRPE, CSTF2T, HNRNPA3, ZCRB1, PNPT1, NOL12, TFAM, PPIL4, MRPL13, ZCCHC3, SLBP, RPS5, DDX39B, RECQL, DDX55, SNRNP70, LSM3, DHX57, MDH2, CSRP1, CEBPZ, MECP2, HNRNPA1, HNRNPUL2, LGALS1, PABPC4, ACAA2, NSA2, DDX17, MATR3, PES1, NUP35, DPPA5, SLC3A2, RPS15, SMNDC1, TDRD12, NDUFV3, GEMIN5, PPAN, RPS20, UBAP2, CCDC9B, RPS3, TRUB2, FUBP1, SRSF12, PTPN1, ANKRD17, RPL14, LUC7L3, PAPOLG, SF3B2, ALDH6A1, SFPQ, WDR3, ADD1, NUSAP1, MBNL2, EIF2AK2, BMS1, ATXN1L, HMGB2, SRSF4, ZFP36L2, LUC7L2, PINX1, TFIP11, FAM120C, ADAR, ZFP36, PURA, CNOT4, ESRP2, PARN, GTF2E2, GRSF1, DCN, UTP3, CHTOP, GNL2, PPARGC1A, DAP3, NGRN, FKBP4, PUM2, FCF1, P4HB, LSM1, RPS11, NOVA2, GPATCH2, CFAP65, RPL23, SCAF11, PDIA4, DDX60L, PSPC1, CCAR1, POLRMT, ESF1, SARNP, ETF1, DAZ4, RAVER1, SRPRA, RPS7, DDX1, DKC1, APOBEC3G, ATXN2L, MEX3D, AGO4, RBM12B, MRPL15, MAGOHB, PCBP1, PDIA3, CDC42EP4, MYEF2, CELF4, MTIF2, TUT4, CCDC86, METAP2, NFX1, C14orf93, SSBP1, RPL7, YTHDF2, POLR1G, USP36, DUT, GTPBP4, NOP56, YBX1, RTN4, NELFE, PNO1, BZW1, RBM6, DDX51, FAM120A, UNK, DDX31, LGALS3, ZNF106, RBFOX2, FUBP3, RBMY1F, GTPBP1, NXF2, TRMT1L, APOBEC3F, IFIH1, CCT6A, ZCCHC7, RBM7, FNDC3A, LRRC59, NSRP1, APOBEC3H, RBM12, TCF20, NXF2B, U2AF1, FANCM, RPS4X, RPS10, H1-0, MTREX, FXR1, PABPN1L, MBNL1, TXN, RPS19BP1, PPIE, DDX39A, SUGP2, CTNNA1, DDX20, UTP14A, NVL, ZRSR2, ASCC3, AGO1, RRP9, SECISBP2, RPL30, DMGDH, NOL10, TAF15, RBM15B, RDX, DDX54, NGDN, MYBBP1A, CPSF7, LSM11, NMD3, EIF4G1, DDX50, PTBP3, PRPF8, CKAP4, ELAVL3, MRPL42, S100A4, RPL27, RBMS2, PIWIL4, HSP90AB1, RPL3, NCBP3, NLRP11, RPS15A, EXOSC9, MBNL3, PABPN1, MRPL28, H1-5, UBA1, GPATCH4, GPATCH11, SPATS2, NSUN2, ADK, UPF3B, RBM22, LSM7, FBL, EZR, AQR, NOP9, SRSF5, NAP1L4, RALYL, HBP1, NUCLEOLIN, SLC25A5, TNRC6B, GTPBP10, USP10, IFIT2, BRIX1, XIRP1, GNL3, MRPL11, CANX, SUCLG1, DDX46, DBR1, RPUSD2, FLYWCH2, FASN, NOC4L, MRPS11

Column: elife-29494-fig3-data3.xlsx-Sheet1-Ensembl_ID
Caption: Contains a list of expressions across samples for all known RNA binding proteins
Genes (1040): RPL29, PAPOLA, HNRNPK, CNBP, RPL15, RBMY1A1, EIF3G, UTP11, TFIP11, MBNL3, SCG3, ELAC2, PNLDC1, RBM12B, RBMS2, CCDC59, ALKBH5, SSBP1, AQR, NSUN5, RPL7, HNRNPC, DUS2, ZFP36L2, DND1, RBM3, RBM33, MRPL13, ZCRB1, RRP9, ILF2, MEX3C, KHDRBS1, CPNE3, CDC40, REXO4, CMTR1, RBM44, HDLBP, APOBEC1, NXF3, CLK3, HSPA1B, EWSR1, DDX28, ZNF638, ANKHD1, ERCC3, S100A16, BZW1, NOL6, SPOUT1, FKBP3, CCDC9B, MRPS5, SORBS2, DCD, CCDC86, UBE2I, RDX, TNS1, SRFBP1, LARP7, MRPL3, PAPOLB, HSPA9, LARP1, SNRPF, DDX18, CPSF7, SAMSN1, MRPL42, NANOS2, RPS20, PRRC2C, RBM4B, DPPA5, GLRX3, A1CF, TCF20, DEK, KHSRP, SECISBP2L, POU5F1, ZC3H15, TPR, HBP1, EIF4G3, CANX, DUT, PSIP1, WDR36, U2AF2, GTPBP4, DHX15, SUPT5H, PA2G4, DROSHA, RPL27, DDX49, NAA38, PTRH1, STRBP, GPKOW, DDX5, LIN28A, EFTUD2, FDPS, XPO1, DCN, MRPS7, CLNS1A, PABPC3, DHX29, RBM46, MKRN1, TDRD1, LUC7L3, RPL28, TPT1, SRRM2, LIN28B, NOP14, MAK16, NOL8, SERBP1, PURA, EEF1A1, EIF4A2, SCAF11, BYSL, ZGPAT, SUPT6H, UPF3B, PPIE, ZC3H7A, ZNF622, CAVIN1, KRI1, SLBP, RBM22, TOPAZ1, APOBEC2, TRA2B, C1orf35, ETF1, EEF2, RPP25, LUC7L2, HSPD1, SSRP1, AKAP1, PABPC1L2A, RIDA, EZR, TRA2A, RBMS3, HFM1, EBNA1BP2, NOC4L, NELFE, SON, CHTOP, PABPC1L, SRSF12, LLPH, TRIP6, TRAP1, NGRN, POLQ, NLRP11, CELF6, DHX16, UTP4, COL14A1, NOL10, NDUFV3, YBX1, SETD1B, DSP, ZNF106, RBMS1, LAS1L, HABP4, XRN1, DAZAP1, SAFB2, GSPT1, SNRPB2, RPL13, RBM42, DHX30, CTNNA1, PURG, PABPC1L2B, ZRSR2, RC3H2, EIF4H, NOP53, TDRD7, ALDH18A1, GPANK1, SLC4A1AP, SPATS2L, METAP2, APOBEC4, MECP2, PUM1, DDX3Y, EIF2AK2, RBM15, AGO3, RNPC3, RPL13A, SFPQ, SRSF7, EIF4B, NSUN2, NPM3, TASOR, RPS4X, RBM19, SNRPD2, ZRANB2, ABT1, RPL6, ZC3H8, PCBP2, DDX19A, ARL6IP4, HNRNPA0, PDIA3, RPL21, LGALS3, NSRP1, SERPINH1, PTCD2, TRUB2, MRPL39, CSTF2, ASS1, UBFD1, RAVER1, SF3A1, FASN, HNRNPH3, LSM8, DDX39A, DDX6, DYNC1H1, HNRNPU, TDRD12, BMS1, MYBBP1A, STRAP, AKAP8, UTP25, NCBP2, SRSF2, PABPN1, ELAVL3, RPS5, PARN, RBM47, QKI, FRG1, DDX4, DARS1, TENT4B, IMMT, UTP18, TOP3B, SRRT, G3BP1, MRPS11, CPEB3, BTF3, RBM12, DDX21, GRWD1, RBM28, IFI16, AGGF1, PSMD4, MBNL1, DDX23, FNDC3B, HNRNPH2, DDX55, RBMY1D, LARP4, RBFOX2, STAU1, MTPAP, ILF3, OASL, SUPV3L1, ELAVL4, EIF4G2, UTP3, DDX60L, RPL23A, CCDC9, CSRP1, WRN, HSPE1, SRBD1, NPM1, TRNAU1AP, RRP1, GFM1, HNRNPA2B1, GEMIN5, TES, ZC3H4, RBMXL1, ZFP36, RPL8, ENOX1, HNRNPA1, FASTKD5, RBM18, NOP9, PTPN1, RPL7L1, GTF2E2, APEH, GPATCH4, RALY, NFX1, PRPF8, SEC63, ZCCHC9, GTSF1L, NOP16, DHX33, EIF4A1, API5, PIWIL4, PEG10, RPGR, IMPDH1, RBM6, SNRPD3, LRPPRC, PPIB, LTA4H, SSB, UBAP2L, FASTK, LGALS1, AARS1, RPS12, HELZ, DHX9, GNL3L, UTP20, PUF60, NOP58, CCDC124, DICER1, SF3B2, RIGI, FSAF1, NAP1L4, EIF2S1, TNRC6C, HSPA8, GAR1, PRDX1, RPN1, RNF17, SRSF5, S100A4, MEX3D, RECQL, AHNAK, UHMK1, DBR1, EXOSC9, RSL1D1, RRP1B, SFSWAP, SKIC2, FCF1, DDX31, RPS9, DDX53, SNRPG, APOBEC3D, MTHFSD, CDC42EP4, UBE2L3, NANOS1, PNPT1, TEP1, EIF4A3, SNRNP40, RPL10A, ZC3H14, YTHDF1, XRCC6, PRPF38B, KNOP1, DDX10, SREK1, MSI1, EIF3L, MRPL32, PTBP3, WDR6, RPS10, PWP2, SUPT16H, DUSP11, EIF1AX, SEC23IP, MEPCE, GRSF1, KIF1C, ZC3HAV1, HLTF, RBM17, AIMP1, TDRD3, DDX1, TARDBP, RPL23, RBM26, RPS2, SRSF6, KTN1, SF3A3, RPL10, HNRNPD, HNRNPF, RBM25, RBPMS2, CMSS1, PABPN1L, APOBEC3C, NOB1, SRP54, ACTN4, DKC1, CSTF2T, CFAP65, RPS3, RBPMS, SLC3A2, RPLP0, MFAP1, ARCN1, SUMO1, MRPL4, HNRNPLL, TFRC, FLYWCH2, ATXN1L, RPS15A, DGCR8, BCDIN3D, NHP2, TUT4, CKAP4, AGO1, DDX59, DCP1B, CAPRIN1, PARP1, RACK1, RPS24, CEBPZ, HNRNPUL1, NOP10, FUBP1, GTSF1, APOBEC3G, ZFP36L1, ACAA2, ABCF1, DIMT1, EIF5B, PPARGC1B, SUCLG1, PRPF6, PIWIL3, STXBP1, MRPL41, KHDRBS3, NOSIP, YTHDC1, DHX57, FMR1, CRKL, UPF2, TDRD6, RPL35A, FBL, MAZ, DDX25, RC3H1, ZCCHC17, HUWE1, RBM14, RBMX, GANAB, EDF1, PUS1, SLC16A3, HNRNPL, ZNF326, RBM11, TEFM, R3HDM1, UNK, PLEC, MTIF2, FANCM, HNRNPA3, SNRNP200, CHD3, WDR3, RPS3A, SNRPD1, PTCD3, SND1, H1-2, HNRNPH1, LSM5, CISD2, DYNC1LI1, HMGB1, MPHOSPH10, DHX58, LARP6, CNOT7, SURF6, BCLAF1, MRPS28, PPARGC1A, XIRP1, EIF4G1, IGF2BP2, MAGOHB, PSMC1, CASC3, ASCC3, LSM1, POLR1G, MAP4, CHD2, SRSF11, CELF5, HNRNPDL, RRP8, SF3A2, SMNDC1, USP10, TDRD5, DAZ3, DNAJC17, NOL11, CSTB, LRP1, HEATR1, DHX36, PPRC1, GPATCH3, PCSK9, PIWIL2, DDX42, U2AF1, SART3, COA6, CCDC137, MRPL11, TRMT1L, SUGP1, BLM, FASTKD2, PKN2, SLTM, ZC3H18, GNL3, P4HB, SPEN, R3HDM2, RPL35, TFAM, DDX60, TBL3, UPF1, NCBP3, ISG20L2, PCBP4, RBM10, MEX3A, GRN, HELQ, LSM2, ACIN1, POLRMT, TARBP2, PNN, KMT2C, PPIA, RPUSD3, MRPS23, MRPS15, RRP7A, STK31, ISY1, NIFK, GOLGB1, RBMY1F, TUFM, ZNF598, FIP1L1, RBMY1J, RPL36, SRP19, RBM24, EIF3A, NAT10, SRPRA, RBM23, TRMT10C, MSI2, H4C8, GTPBP1, TRIM56, NOC3L, MRPS24, RPS15, CPEB2, SRSF9, NUSAP1, APOBEC3H, RBM45, RBMXL3, TNPO1, CELF1, SEC61B, HERC5, HSP90AB1, HADHB, IGF2BP3, TSLIG3A, ASCC1, YWHAZ, SARNP, RBM34, RBM14-RBM4, PHF5A, SCAF4, NOVA1, DNAJC2, RBM27, ESF1, PABPC1, FXR1, FAM32A, ERI3, ANKRD17, RPS21, GTPBP10, PHF6, DDX47, EIF3C, PAPOLG, PPAN, PPHLN1, TDRKH, DNTTIP2, PABPC5, PTBP1, BRIX1, CALR, POLR2B, ADAD1, FASTKD3, IFIH1, SRP14, APOBEC3F, PATL1, SRSF10, TDRD9, FSCN1, MRPL28, NVL, TMSB4X, METTL16, G3BP2, SNRNP70, CELF3, PUS7L, DDX17, YWHAG, ELAVL2, TCERG1, NIP7, PTBP2, MAGOH, RAVER2, HNRNPR, REPIN1, PABPC4, HMGB2, ADD1, RBMY1E, CPEB4, PRR3, TUT7, LSM14A, ELAPOR1, RPL18A, MYEF2, MRPL37, RTN4, ADARB2, CAST, SNRPN, CELF2, CCAR1, MOV10, TFB1M, DDX27, TNRC6B, ESRP1, ATP5F1C, NOP2, UTP15, H1-0, SRSF3, TDRD10, CELF4, EIF3D, RPL14, HNRNPM, MRPL43, RPS28, DAZL, HTATSF1, RPS8, DDX20, CCT4, BOLL, FLNA, GPATCH8, SF3B4, RPS11, ENO1, SNIP1, RO60, SRPK2, RBM39, RPL3, LRRC59, FASTKD1, YTHDC2, NOVA2, CCDC47, AICDA, MTREX, CNOT4, RTCB, CORO1A, C14orf93, YTHDF2, GTF2F1, PPIG, STIP1, CHLSN, SNRPB, UBAP2, RPS27A, FAM120A, RPUSD4, XRN2, ADARB1, RPP30, CCAR2, RPL30, DDX3X, RBFOX1, UCHL5, TPD52L2, PUM3, FXR2, ATXN1, DAZ4, HNRNPUL2, EIF3H, TIAL1, TRMT1, POP1, PUS7, ZFR, TRMT6, UBA1, RBMXL2, LSM10, UTP14A, RBM41, POLDIP3, IGF2BP1, SPATS2, RPS7, SAFB, RPL19, RPF2, MRPL15, YARS1, MKI67, MTDH, HNRNPA1L2, ZCCHC7, POLR3E, PTCD1, USP36, TCOF1, WDR43, SYF2, NUFIP2, NUCLEOLIN, HNRNPCL1, TRIM25, ZNFX1, DDX43, PPIL4, ZC3H11A, NXF1, NAA15, ZYX, ADK, CSTF1, LSM11, PSPC1, TRMT10A, RPL17, LARP1B, RECQL5, SLC35G6, SRSF4, PDIA4, RPS19BP1, RBM38, NME1, MEX3B, SYNE1, ZC3H10, MATR3, TUT1, AGO4, SETD1A, RIMS1, DAP3, EXOSC10, XRCC5, SBDS, PIWIL1, DDX46, NOA1, BUD13, SNRPE, MRPS30, SRP72, NONO, LYAR, FKBP4, RAN, MTCL1, RTF1, AKAP8L, STAU2, ESRP2, RPL32, C1orf52, ZCCHC8, DHX8, YWHAE, HSP90AA1, TOP1, SCAF8, MRM3, ADAR, BST2, XPO5, RPUSD2, ANXA2, FUS, PEBP1, DCAF13, DZIP3, CHERP, DIAPH1, RTRAF, GRB2, DMGDH, APOBEC3A, NUDT21, SNU13, MRPL1, PCBP3, RBMY1B, EIF3B, HNRNPAB, KRR1, PCBP1, GSPT2, SART1, DDX19B, ZC3H7B, RCC2, RRS1, TENT5A, CNOT8, CIRBP, TRIM39, MRTO4, TOE1, THUMPD1, NANOS3, SLC25A5, THRAP3, SF1, ALDH6A1, MDH2, PRPF31, PKM, SNTB2, TSR1, CSDE1, NOP56, LSM7, URB1, GNL2, PARP12, DAZ2, RBM7, IFIT2, GPATCH11, NQO1, RPL22, SECISBP2, FASTKD4, CPSF6, PUM2, PES1, C4BPA, HDGF, ATXN2, FNDC3A, RSL24D1, FTSJ3, SLIRP, DDX39B, TXN, PURB, RPP21, EIF2S2, NMD3, RPL5, ARHGEF1, QARS1, RALYL, DDX41, DNAJC21, AGO2, NKRF, APOBEC3B, ENOX2, PRKRA, RRP36, CNOT1, RPL4, DDX51, TWF2, ZMAT3, RPL31, NSA2, SUGP2, ALYREF, RPS6, WDR75, USO1, MARK2, PDCD11, DAZ1, HSPB1, LSM4, RTCA, NOLC1, RNPS1, SUB1, TBL2, MRPS31, GPATCH2, NOC2L, RBFOX3, FAM120C, RRP12, RBM5, ERAL1, DDX56, DDX50, SNRNP35, ELAVL1, RBMX2, LSM6, CCT6A, BCCIP, LSM3, ZFC3H1, TIA1, FUBP3, ATP5F1A, SYNCRIP, SRP68, KHDRBS2, C11orf68, NOL7, MBNL2, NGDN, NUP35, POLR2G, TRMT2A, SNRPA, DDX54, H1-5, PNO1, ADAD2, SRSF1, YBX3, UTP23, KRT18, BICC1, DDX24, ATXN2L
